Paper: PMC7547079
Gene lists read by software from the paper's tables and supplementary files (Rummagene). Names were converted to human gene symbols, whatever the organism studied; row order is not kept.

Column: 41419_2020_Article_3062.nxml--Symbol
Caption: compartments of human mitochondria including the outer membrane, intermembrane space, inner membrane, and mitochondrial matrix**1**  Intrinsic mitochondrial proteases and functionsCLPPLONP1AFG3L2AFG3L2/SPG7YME1L (FTSH1)ATP23IMMP1LIMMP2LMETAP1DMIPOMA1PARLPMPCBXPNPEP3MEPPITRM1HTRA2 (OMI)LACTB
Genes (11): ATP23, CLPP, LACTB, LONP1, METAP1D, MIP, OMA1, PARL, PITRM1, PMPCB, XPNPEP3
